Paper: PMC9816416
Source: Rummagene, which extracts columns of genes from supplementary tables. Genes are given as human symbols even where the study used another organism, and not in the table's order.

Column: fcell-10-1065837.nxml--Target
Caption: the idea of targeting the miR-613/E2F5 axis as a potential therapeutic approach for retinoblastoma (**Table 1**)  The role of miRNAs in retinoblastoma initiation and progressionMDM2/4IGF1RABCB1, XIAPSNNIntegrin Alpha 1PTEN−MYCNWIF1KIF14RARαEMMPRI/CD147E2F5ROCK1Notch1MAGE-ACEMIP, CADM3EZH2, HDAC9WntECM1EGFRAEG-1E2F1Notch1, PAX6ABCE1ADAM19HDAC9TAZNOVA1MTDH-PIK3CAATG7BDNFLATS2CADM2CyclinD2, MMP-9SP1HIF-1αHMGB1PAX6DRAM2VEGFACLDN8USP22CCPG1COX-2ERBB2NRASDIXDC1ATAD2Runx3STAT3SUSD2VHLFOXG1MST4PPARAHMGA2EZH2Beclin 1caspase-3TUSC3NEK6CREB1NACC1TRIB1ENO1p14ARFB7-H1PDK1GDNF
Genes (51): ABCE1, ADAM19, ATAD2, ATG7, BDNF, CADM2, CASP3, CCPG1, CLDN8, CREB1, DIXDC1, DRAM2, E2F1, E2F5, ECM1, EGFR, ENO1, ERBB2, EZH2, FOXG1, GDNF, HDAC9, HMGA2, HMGB1, IGF1R, KIF14, LATS2, MTDH, MYCN, NACC1, NEK6, NOVA1, NRAS, PAX6, PDK1, PIK3CA, PPARA, PTEN, PTGS2, ROCK1, SNN, SP1, STAT3, STK26, SUSD2, TRIB1, TUSC3, USP22, VEGFA, VHL, WIF1
